Gene lists read by software from the paper's tables and supplementary files (Rummagene). Names were converted to human gene symbols, whatever the organism studied; row order is not kept.

Genes (20): ATRX BCOR CIC CSMD3 EGFR FAT4 FUBP1 GRIN2A IDH1 IDH2 MUC16 NF1 NOTCH1 PDGFRA PIK3CA PIK3R1 PTEN RB1 SMARCA4 TP53
Column: 41598_2024_Article_68291.nxml-Table_1-Predictor; 41598_2024_Article_68291.nxml-Table_4-Biomarker; 41598_2024_Article_68291.nxml-Table_6-Predictor; 41598_2024_Article_68291.nxml-Table_7-Predictor

Paper: PMC11282236
